Paper: PMC8591196
Gene lists read by software from the paper's tables and supplementary files (Rummagene). Names were converted to human gene symbols, whatever the organism studied; row order is not kept.

Column: mmc5.xlsx-Hallmarks_et_x0009_HALLMARK_Apoptosis-HALLMARK_APOPTOSIS
Caption: Supplementary Table S5
Genes (150): ADD1, AIFM3, ANKH, ANXA1, APP, ATF3, BAX, BCAP31, BCL10, BCL2L1, BCL2L11, BCL2L2, BGN, BID, BIK, BIRC3, BMF, BMP2, BNIP3L, BRCA1, BTG2, BTG3, CASP1, CASP2, CASP3, CASP4, CASP6, CASP7, CASP8, CASP9, CAV1, CCNA1, CCND1, CCND2, CD14, CD2, CD38, CD44, CD69, CDC25B, CDK2, CDKN1A, CDKN1B, CFLAR, CLU, CREBBP, CTH, CTNNB1, CYLD, DAP, DAP3, DDIT3, DFFA, DIABLO, DNAJA1, DNAJC3, DNM1L, DPYD, EBP, EGR3, EMP1, ENO2, ERBB2, ERBB3, EREG, ETF1, F2, F2R, FAS, FDXR, FEZ1, GADD45A, GADD45B, GCH1, GNA15, GPX1, GPX3, GPX4, GSN, GSR, GSTM1, H1-0, HMGB2, HMOX1, HSPB1, IER3, IFITM3, IFNGR1, IGF2R, IGFBP6, IL18, IL1A, IL6, IRF1, ISG20, JUN, KRT18, LEF1, LGALS3, LMNA, MADD, MCL1, MGMT, MMP2, NEDD9, NEFH, PAK1, PDCD4, PDGFRB, PEA15, PLAT, PLCB2, PMAIP1, PPP2R5B, PPP3R1, PPT1, PSEN1, PSEN2, PTK2, RARA, RELA, RETSAT, RHOB, RHOT2, RNASEL, ROCK1, SAT1, SATB1, SC5D, SLC20A1, SMAD7, SOD1, SOD2, SPTAN1, SQSTM1, TAP1, TGFB2, TGFBR3, TIMP1, TIMP2, TIMP3, TNF, TNFRSF12A, TNFSF10, TOP2A, TSPO, TXNIP, VDAC2, WEE1, XIAP

Column: mmc5.xlsx-Hallmarks_Myc_Targets_V2_6-Unnamed_1
Caption: Supplementary Table S5
Genes (57): AIMP2, BYSL, CBX3, CDK4, DCTPP1, DDX18, DUSP2, EXOSC5, FARSA, FASTKD4, GNL3, GRWD1, HK2, HSPD1, HSPE1, IMP4, IPO4, LAS1L, MAP3K6, MCM4, MCM5, MPHOSPH10, MRTO4, MYBBP1A, MYC, NDUFAF4, NIP7, NOC4L, NOLC1, NOP16, NOP2, NOP56, NPM1, PA2G4, PES1, PHB1, PLK1, PLK4, PPRC1, PRMT3, PUS1, RABEPK, RCL1, RRP12, RRP9, SLC19A1, SLC29A2, SORD, SRM, SUPV3L1, TCOF1, TFB2M, TMEM97, UNG, UTP20, WDR43, WDR74

Column: mmc5.xlsx-Hallmarks__E2F_Target-HALLMARK_E2F_TARGETS
Caption: Supplementary Table S5
Genes (200): AK2, ANP32E, ASF1A, ASF1B, ATAD2, AURKA, AURKB, BARD1, BIRC5, BRCA1, BRCA2, BRMS1L, BUB1B, CBX5, CCNB2, CCNE1, CCP110, CDC20, CDC25A, CDC25B, CDCA3, CDCA8, CDK1, CDK4, CDKN1A, CDKN1B, CDKN2A, CDKN2C, CDKN3, CENPE, CENPM, CHEK1, CHEK2, CIT, CKS1B, CKS2, CNOT9, CSE1L, CTCF, CTPS1, DCK, DCLRE1B, DCTPP1, DDX39A, DEK, DEPDC1, DIAPH3, DLGAP5, DNMT1, DONSON, DSCC1, DUT, E2F8, EED, EIF2S1, ESPL1, EXOSC8, EZH2, FASTKD4, GINS1, GINS3, GINS4, GSPT1, H2AX, H2AZ1, HELLS, HMGA1, HMGB2, HMGB3, HMMR, HNRNPD, HUS1, ILF3, ING3, IPO7, JPT1, KIF18B, KIF22, KIF2C, KIF4A, KPNA2, LBR, LIG1, LMNB1, LUC7L3, LYAR, MAD2L1, MCM2, MCM3, MCM4, MCM5, MCM6, MCM7, MELK, MKI67, MLH1, MMS22L, MRE11, MSH2, MTHFD2, MXD3, MYBL2, MYC, NAA38, NAP1L1, NASP, NBN, NCAPD2, NME1, NOLC1, NOP56, NUDT21, NUP107, NUP153, NUP205, ORC2, ORC6, PA2G4, PAICS, PAN2, PCNA, PDS5B, PHF5A, PLK1, PLK4, PMS2, PNN, POLA2, POLD1, POLD2, POLD3, POLE, POLE4, POP7, PPM1D, PPP1R8, PRDX4, PRIM2, PRKDC, PRPS1, PSIP1, PSMC3IP, PTTG1, RACGAP1, RAD1, RAD21, RAD50, RAD51AP1, RAD51C, RAN, RANBP1, RBBP7, RFC1, RFC2, RFC3, RNASEH2A, RPA1, RPA2, RPA3, RRM2, SHMT1, SLBP, SMC1A, SMC3, SMC4, SMC6, SNRPB, SPAG5, SPC24, SPC25, SRSF1, SRSF2, SSRP1, STAG1, STMN1, SUV39H1, SYNCRIP, TACC3, TCF19, TFRC, TIMELESS, TIPIN, TK1, TMPO, TOP2A, TP53, TRA2B, TRIP13, TUBB, TUBG1, UBE2S, UBE2T, UBR7, UNG, USP1, WDR90, WEE1, XPO1, XRCC6, ZW10
